Source: Rummagene, which extracts columns of genes from supplementary tables. Genes are given as human symbols even where the study used another organism, and not in the table's order.

Genes (37): BARHL2, SLC6A11, ATP5PB, SIX2, PSEN1, WDR77, SRD5A1, OVGP1, CHD1, RELN, DENND2D, CHI3L2, ADORA3, C1orf162, MANEA, NSUN2, SIX3, CHIA, IPO11, DNAL1, RGMB, CD53, SLC6A1, ACOT6, DRAM2, LRIF1, ORC5, UBE2QL1, NUMB, CEPT1, ACOT4, GRID1, PAPLN, SRBD1, HEATR4, HRH1, MED10
Column: 12864_2014_6330_MOESM6_ESM.csv--Gene_name
Caption: selection from our analyses appear to contain no underlying genes (Table 1; Additional file **6**)  Additional file 6: All known genes in regions of interest as of 01/2014. (CSV 4 KB)

Paper: PMC4124167
